Paper: PMC11406303
Gene lists read by software from the paper's tables and supplementary files (Rummagene). Names were converted to human gene symbols, whatever the organism studied; row order is not kept.

Column: pnas.2406854121.sapp.pdf-59-Unnamed_1
Genes (7): DKK1 ESRRA ESRRG NCOR1 NCOR2 PROX1 TMTC3
